Paper: PMC4748524
Gene lists read by software from the paper's tables and supplementary files (Rummagene). Names were converted to human gene symbols, whatever the organism studied; row order is not kept.

Column: 12862_2016_602_MOESM2_ESM.docx-0-Gene; 12862_2016_602_MOESM4_ESM.docx-0-Gene; 12862_2016_602_MOESM5_ESM.docx-0-Gene
Genes (29): FOS IRAK4 IRF3 IRF5 IRF7 JUN MAP2K1 MAP2K4 MAP2K6 MAP2K7 MAPK1 MAPK10 MAPK14 MAPK9 RIPK1 TAB1 TAB2 TIRAP TLR1 TLR10 TLR2 TLR3 TLR4 TLR5 TLR6 TLR7 TLR8 TLR9 TRAF3
